Paper: PMC10799501
Source: Rummagene, which extracts columns of genes from supplementary tables. Genes are given as human symbols even where the study used another organism, and not in the table's order.

Column: 13071_2023_Article_6090.nxml-Table_1-Gene
Genes (11): CCNE2, CDC25A, CDH1, CDK1, CDKN1A, CLDN1, GTSE1, OCLN, TJP1, TP53I3, VILL
